Paper: PMC11573683
Source: Rummagene, which extracts columns of genes from supplementary tables. Genes are given as human symbols even where the study used another organism, and not in the table's order.

Column: pnas.2409509121.sd03.xlsx-Pathway_Stoichiometry_and_Mass-Gene_name
Genes (213): COX7C, MT-ND4L, ATP5MC2, OGDH, SLC25A31, ACAT1, NDUFB9, VDAC2, COA6, SLC5A9, IDH3A, LDHA, MDH2, ATP5F1C, COX7A2, GLS2, SLC16A3, SDHAF2, NDUFC2, SDHB, NDUFA8, MT-ND5, HK1, SLC25A13, BCKDHA, BCKDHB, NDUFB2, HADH, ATP5ME, ATPAF1, COX6B2, LDHC, DLAT, MT-ND2, SDHAF1, SURF1, ATP5F1D, PGAM2, MT-CO2, ETFA, COXFA4, SLC2A1, NDUFA1, ENO1, PC, ATP5PB, SLC2A12, NDUFV3, COX7A1, SDHD, ALDOA, NDUFB11, GPI, NDUFA7, SLC25A12, NDUFB4, NDUFAB1, CYCS, ATP5MC3, SDHA, TPI1, ENO2, COX6C, ACSS1, GLS, COX5A, ATP5F1B, PGK1, COX6A2, NDUFS5, NDUFA10, VPS9D1, BPGM, GOT1, SDHAF3, COXFA4L2, CYC1, IDH3G, NDUFC1, SLC16A1, MT-CO1, SLC16A2, COX4I2, NDUFA11, SLC5A2, ATP5PF, GLUD1, SLC25A3, SLC25A24, CPT2, ETFB, NDUFV1, GOT1L1, FH, COX6A1, DBI, VDAC1, MECR, UQCRC2, COX8A, PDHX, NDUFA2, NDUFB7, SLC2A4, MPC1, CS, DLD, HADHA, SLC2A9, SUCLA2, SLC2A3, NDUFS2, NDUFB6, UQCRFS1, GPD2, SLC2A8, PKM, ACO2, UQCR11, VDAC3, ACADL, ATP5MF, NDUFB10, NDUFA13, ECHS1, NDUFS8, ENO3, PKLR, PDHA2, NDUFA5, PFKP, COX6B1, MT-CYB, ATP5MC1, NDUFA12, NDUFA3, ETFDH, SLC25A11, MT-ND3, ATPAF2, ACAD9, NDUFV2, SLC16A4, IDH3B, LDHB, NDUFB5, ATP5F1A, SDHC, SLC5A10, MT-ATP6, ALDOC, MT-CO3, SLC25A4, COX7B2, SLC2A6, ATP5F1E, MT-ND4, PFKM, PDHB, PDHA1, ECHDC3, ATP5MG, HK2, NDUFS1, ATP5PO, SLC16A7, SLC2A7, MDH1, UQCRH, ALDOB, SUCLG1, NDUFS4, NDUFS7, UQCRQ, GOT2, COX7B, SDHAF4, GPD1, NDUFB8, UQCR10, SLC25A6, PFKL, NDUFB1, NDUFB3, MT-ND1, MPC2, SLC25A5, SUCLG2, BCKDK, MT-ND6, NDUFS6, SLC5A1, UQCRB, HIBCH, SLC2A14, NDUFA6, UQCRC1, MT-ATP8, SLC16A8, GPT2, GAPDH, SLC2A2, COX8C, ATP5PD, GCK, ACADM, HK3, NDUFA9, NDUFS3, ACADS, COX5B, COX4I1, PGAM1
